Paper: PMC11817262
Gene lists read by software from the paper's tables and supplementary files (Rummagene). Names were converted to human gene symbols, whatever the organism studied; row order is not kept.

Column: foods-14-00350.nxml-Table_4-Sample_Codes
Genes (25): KRT1, KRT10, KRT14, KRT15, KRT16, KRT17, KRT18, KRT19, KRT20, KRT23, KRT24, KRT25, KRT26, KRT27, KRT3, KRT31, KRT32, KRT34, KRT36, KRT37, KRT38, KRT4, KRT5, KRT7, KRT9
